Paper: PMC7553723
Source: Rummagene, which extracts columns of genes from supplementary tables. Genes are given as human symbols even where the study used another organism, and not in the table's order.

Column: mv-v26-652.nxml--IFT_locus
Caption: model organisms, such as C. elegans, C. reinhardtii, Danio rerio (zebrafish), and Mus musculus (**Table 1**)  Details of IFT genes and associated phenotypesIFT140IFT139, IFT144IFT122 (A, B)IFT43IFT46IFT25, IFT27IFT172IFT74IFT52IFT88IFT81IFT70 (DYF1)IFT56 (TTC26/ DYF13)CLUAP1 (IFT38/FAP22/qilin)KIF3A
Genes (9): IFT43 IFT52 IFT81 IFT88 IFT140 KIF3A IFT172 IFT46 IFT74
